Paper: PMC6704583
Gene lists read by software from the paper's tables and supplementary files (Rummagene). Names were converted to human gene symbols, whatever the organism studied; row order is not kept.

Column: 12943_2019_1053_MOESM1_ESM.xlsx-S1_Primers-Gene_symbol
Caption: RNA was measured by SYBR Green (Vazyme Biotech, Nanjing, China) operated on the Bio-Rad QX**1**  Table S1. Sequences of primers used in this study. (XLSX 9 kb)
Genes (16): TCEAL1 ETV6 ETS2 PDE3A ETS1 ZFP36L1 KDM5B GAPDH SBF2 HMBOX1 WTAP LRP11 DIPK2A SGK1 MET ALDH5A1
